Paper: PMC13515305
Gene lists read by software from the paper's tables and supplementary files (Rummagene). Names were converted to human gene symbols, whatever the organism studied; row order is not kept.

Column: v1.xml-Table_4-Gene
Genes (9): ACTA2, CCN2, COL1A1, FN1, GAPDH, MIA3, MMP1, MMP3, TIMP1
